Gene lists read by software from the paper's tables and supplementary files (Rummagene). Names were converted to human gene symbols, whatever the organism studied; row order is not kept.

Genes (2400): AACS AASDHPPT ABAT ABCA2 ABCC12 ABCC4 ABCF2 ABHD16A ABHD17A ABHD17C ABHD2 ABHD6 ABI3BP ABL1 ABLIM1 ABLIM3 ABR ABTB2 ACADVL ACAP3 ACBD4 ACMSD ACOT11 ACOT7 ACR ACSF3 ACSL1 ACSL6 ACSS2 ACSS3 ACTG1 ACTN1 ACTRT2 ACVR1 ACVR1B ADAM12 ADAM19 ADAM29 ADAM33 ADAM8 ADAMTS14 ADAMTS16 ADAMTS17 ADAMTS2 ADAMTSL2 ADAP1 ADARB2 ADCY3 ADCY5 ADCY8 ADCY9 ADD1 ADD3 ADGB ADGRA1 ADGRA2 ADGRB1 ADGRB2 ADGRG1 ADGRL1 ADGRL2 ADIRF ADM ADNP2 ADORA1 ADORA2A ADPRHL1 ADRA2A ADRA2C ADSS1 AEBP2 AFAP1 AFAP1L2 AFF1 AGAP1 AGAP2 AGAP3 AGAP6 AGGF1 AGO2 AGPAT3 AGRN AGT AGTRAP AHCTF1 AHNAK AHNAK2 AHR AHRR AIFM2 AIFM3 AJAP1 AK4 AKAP12 AKAP13 AKAP19 AKAP3 AKAP7 AKAP8L AKNAD1 AKR1B1 AKR1C3 ALDH1A2 ALDH1A3 ALDH1L2 ALDH3A1 ALDH3B2 ALDH4A1 ALDH8A1 ALG9 ALK ALKAL2 ALOX5AP ALYREF AMBRA1 AMIGO2 AMN1 AMOTL1 AMOTL2 AMPD3 AMZ1 ANAPC2 ANAPC7 ANK1 ANKH ANKIB1 ANKMY1 ANKRD11 ANKRD29 ANKRD30A ANKRD31 ANKRD33B ANKRD65 ANKRD9 ANKS6 ANTKMT ANXA13 ANXA9 AOPEP AP2A2 AP2B1 AP5Z1 APBA1 APBB2 APIP APMAP APOA4 APOA5 APOE APOL1 APOL6 APOLD1 ARAP1 ARC ARFGAP2 ARGLU1 ARHGAP1 ARHGAP12 ARHGAP22 ARHGAP26 ARHGAP32 ARHGAP39 ARHGAP42 ARHGAP44 ARHGDIG ARHGEF10 ARHGEF10L ARHGEF3 ARHGEF4 ARHGEF7 ARID1B ARID5A ARL4C ARL6 ARL6IP5 ARMC12 ARMC9 ARNT2 ARPC2 ARPC3 ARRDC2 ASAP1 ASAP2 ASB1 ASB13 ASB2 ASB4 ASB7 ASCC1 ASCL4 ASIC5 ASL ASPNAT ASPRV1 ASPSCR1 ATCAY ATF6 ATF6B ATF7-NPFF ATG16L1 ATG16L2 ATG4D ATOH8 ATOX1 ATP10A ATP11A ATP13A2 ATP1B1 ATP2A2 ATP2B4 ATP5F1D ATP5MC2 ATP6V0A1 ATP6V0A4 ATP6V0E1 ATP6V1G2 ATPAF2 ATXN1 AVEN AVL9 AXIN2 B3GALT4 B3GALT5 B3GAT1 B3GNT7 B4GALNT3 B4GALNT4 B9D1 BACC1 BACE2 BACH2 BAG6 BAIAP2 BAIAP3 BAMBI BANF2 BANP BBLN BBS2 BBS9 BCAN BCAR3 BCAT2 BCKDK BCL11B BCL2L1 BCL6 BCL9L BCO2 BDH1 BDKRB1 BEGAIN BEST1 BHLHA9 BHLHE23 BHLHE40 BHLHE41 BICC1 BICDL2 BICRAL BIN1 BIRC5 BLID BMP4 BMPER BMPR1B BNIP3 BOK BORCS5 BPGM BRD1 BRD2 BRD4 BRD9 BRF1 BRICD5 BRINP2 BRSK1 BRSK2 BSCL2 BTBD3 BTBD7 BTN3A2 BUB1B BUD31 C10orf90 C11orf68 C12orf60 C12orf75 C1D C1QC C1QTNF6 C1QTNF8 C1R C1S C1orf174 C1orf198 C2 C2CD4A C5orf63 CAB39 CABIN1 CABP1 CACNA1D CACNA1H CACNA2D2 CACNA2D3 CACNG6 CACNG8 CAD CALCOCO2 CALML6 CALN1 CAMK1D CAMK2A CAMTA1 CAPN2 CAPN3 CAPN7 CAPS2 CARHSP1 CASKIN2 CASP8 CASR CASZ1 CAV2 CAV3 CBARP CBFA2T2 CBFA2T3 CBS CBX2 CC2D2A CCAR1 CCAR2 CCDC102B CCDC112 CCDC13 CCDC148 CCDC154 CCDC179 CCDC185 CCDC188 CCDC25 CCDC33 CCDC54 CCDC57 CCDC77 CCDC80 CCDC85C CCDC88C CCDC9 CCDC92 CCN5 CD109 CD200R1L CD248 CD27 CD300LB CD300LG CD46 CD47 CD81 CDAN1 CDC37 CDC42BPA CDC42BPB CDC42EP1 CDC5L CDC6 CDC73 CDH18 CDH23 CDH5 CDH9 CDHR1 CDIP1 CDK15 CDK18 CDK2AP2 CDKN1A CDRT4 CDS2 CDX1 CEBPB CEBPG CELSR2 CENPF CEP72 CEP85 CERS4 CFAP161 CFAP418 CFAP46 CFAP54 CFAP74 CFL2 CHADL CHCHD6 CHD7 CHID1 CHIT1 CHL1 CHLSN CHMP6 CHN1 CHP1 CHRNA2 CHRNB4 CHRNG CHST15 CHST3 CHSY1 CHTOP CIBAR2 CILK1 CIMIP5 CIRBP CKB CKMT2 CLCN7 CLDN11 CLDN14 CLDN4 CLDN8 CLIC4 CLIP2 CLIP4 CLMN CLMP CLN8 CLNS1A CLPB CLPTM1 CLSTN1 CLTCL1 CLXN CMC2 CMYA5 CNBP CNDP1 CNP CNPPD1 CNTN1 CNTN2 CNTNAP5 COASY COBL COL11A2 COL13A1 COL16A1 COL18A1 COL1A1 COL23A1 COL26A1 COL4A1 COL4A3 COL6A1 COL6A3 COL8A1 COL9A3 COLEC10 COLEC11 COLGALT2 COMMD3 COMMD3-BMI1 COPB1 COPE COPS7B COPS8 COPS9 COQ8A COQ9 CORO1A CORO1B CORO1C CORO2B CORO7-PAM16 COX19 COX20 CPEB2 CPLX2 CPM CPN2 CPNE5 CPOX CRADD CRAMP1 CRB2 CREB5 CREBBP CROCC CROT CRPPA CRTC1 CRYAB CRYGS CRYL1 CRYM CSF1 CSMD1 CSNK1G1 CSRNP1 CSRNP3 CSRP1 CST9 CTBP1 CTBP2 CTC1 CTCFL CTDP1 CTIF CTNNBIP1 CTNND2 CTNS CTR9 CTRB1 CTSB CTTN CTXN3 CUL1 CUL4A CUX1 CX3CL1 CXCL12 CXCL5 CXXC5 CYB5B CYB5D2 CYBC1 CYC1 CYGB CYP11A1 CYP19A1 CYP1A1 CYP27A1 CYP2J2 CYP2W1 CYP4B1 CYREN CYRIA CYS1 CYTH1 DAAM2 DAB2 DAB2IP DACT2 DAP DAPK2 DAZAP2 DBH DBNDD2 DCAF15 DCAF4L2 DCLK2 DCLK3 DCP1B DCUN1D2 DDB2 DDO DDR1 DDR2 DDX24 DDX39B DDX5 DEFB112 DEFB131A DEFB135 DEFB136 DEGS2 DENND11 DENND3 DEPTOR DGCR6 DGKZ DGUOK DHRS3 DHRS9 DHX30 DHX36 DHX58 DICER1 DIO3 DIP2A DIP2C DIPK1A DIRAS2 DIS3L2 DISP1 DKK3 DLC1 DLG2 DLGAP2 DLGAP3 DLL1 DLX3 DMTN DNAAF1 DNAAF5 DNAH17 DNAH9 DNAI3 DNAJB12 DNAJB2 DNAJB6 DNAJC5 DNAJC6 DNAJC7 DNER DNM3 DNMT3A DOC2A DOCK10 DOHH DOK7 DORIP1 DOT1L DPP10 DPP6 DPT DPY19L1 DPYSL2 DPYSL3 DRD1 DRG2 DSCAML1 DST DTX1 DUS3L DUSP10 DUSP16 DUSP8 DYNC1H1 DYNLL2 E2F7 ECI2 EDAR EDARADD EDC4 EDEM3 EEA1 EED EEF1A2 EEF2 EEFSEC EEIG1 EFHC1 EFL1 EFNA1 EFNA4-EFNA3 EFNB2 EGFL7 EGFLAM EGFR EGLN2 EHD2 EHD3 EHF EHMT1 EHMT2 EIF2AK2 EIF2B5 EIF2D EIF3B EIF4EBP2 EIPR1 ELAC1 ELANE ELAPOR2 ELFN1 ELK3 ELK4 ELL ELL2 ELL3 ELMO1 ELN ELSPBP1 EMC3 EMC8 ENAH ENDOD1 ENDOU ENO2 ENPP2 ENPP3 ENPP6 ENPP7 ENTR1 EP400 EPAS1 EPB41L1 EPB41L4A EPHB2 EPM2A EPN3 EPS8L2 ERAP1 ERBB3 ERC2 ERGIC1 ERICH1 ERMN ERP29 ERRFI1 ESF1 ESR1 ESRRA ETAA1 ETNK1 ETS1 EVI5L EVL EXOC3 EXOC6B EYA2 EZR F5 FAABTP FAAH FAAP20 FAM120B FAM124B FAM13A FAM149A FAM163A FAM180A FAM181A FAM181B FAM187B FAM193A FAM222A FAM241B FAM3C FAM50B FAM53A FAM53B FAM78B FAM89A FANCE FARP1 FARP2 FAT1 FBLN7 FBN3 FBRS FBRSL1 FBXL16 FBXL18 FBXO2 FBXO21 FBXO31 FBXO32 FBXO34 FBXW12 FBXW8 FCHO1 FEM1B FER1L6 FERMT1 FEZ1 FGD2 FGD3 FGF1 FGF12 FGF18 FGF8 FGF9 FGFR3 FGFRL1 FGGY FHIP2B FHL2 FHL5 FHOD1 FIBCD1 FIBIN FIP1L1 FJX1 FKBP5 FLCN FLII FLRT2 FMN1 FMNL2 FMO4 FMO5 FMOD FN3K FOXF1 FOXI2 FOXK1 FOXK2 FOXN3 FOXP1 FOXQ1 FRAS1 FREM2 FRG1 FRK FRMD4B FRMPD2 FSTL1 FSTL3 FTH1 FURIN FUT3 FUT8 FXN FXR2 FXYD2 FXYD3 FZD5 GAB1 GAB2 GABBR1 GABRG3 GABRR3 GADD45B GAK GALNS GALNT15 GALNT2 GALNT8 GALNT9 GAMT GAPDH GAS2L1 GASK1B GATA2 GATA6 GATD3 GBF1 GDF6 GEM GFAP GFPT2 GFRA3 GGA2 GGT6 GHRH GHRHR GIMAP5 GINS1 GJC1 GJC2 GJD3 GKN2 GLDN GLI2 GLIS1 GLIS2 GLRA3 GLTP GLUL GMCL1 GMEB1 GML GNA11 GNA15 GNAI1 GNAO1 GNG7 GOLGA3 GOLGA7B GORAB GOSR1 GP5 GPATCH4 GPR132 GPR153 GPR162 GPR20 GPR26 GPR37 GPRC5B GPS2 GPT GRAMD1B GRAMD2A GREB1 GRID1 GRIK3 GRIN1 GRIP2 GRK5 GRM3 GRM4 GSE1 GSN GTF2IRD1 GTF3C1 GUCA2B GUCY1B1 GUK1 H6PD HAGH HAMP HBP1 HBQ1 HDAC11 HDAC4 HDAC9 HDGFL1 HECTD4 HEG1 HEPACAM HERC6 HES5 HEXB HEXD HEY2 HGS HHAT HIF3A HIP1 HIP1R HIPK2 HIVEP2 HIVEP3 HK1 HLA-A HLA-C HLA-DOA HLF HMCN1 HMGCLL1 HNRNPLL HOOK2 HOXB1 HPCAL1 HPD HPN HPSE2 HRH1 HS3ST2 HS6ST1 HSD11B1 HSD17B1 HSD3B7 HSPA4 HSPB3 HTATIP2 HTR1E HTR2A HTR4 HTRA1 HUS1 HYCC2 ICAM1 ID4 IDH3A IDI1 IDI2 IDO2 IFFO1 IFFO2 IFI35 IFRD1 IFT140 IFT81 IGF1R IGF2 IGFBP3 IGFL4 IGSF11 IGSF8 IGSF9B IL17D IL17RD IL18 IL1R1 IL20RB IL21R IL2RB IL3 IL34 IL4 IL6R IL7 ILKAP ILRUN IMPDH1 INF2 INHA INHBA INHBB INPP5A INS INS-IGF2 INSIG1 INSR INTS1 INTS15 INTS6 INTU IQCE IRAK2 IRAK3 IRF2BP2 IRF4 IRF8 IRS2 IRX1 ISM2 ITGA2B ITIH1 ITIH4 ITPK1 ITPKB ITPR1 ITPRID1 IWS1 JADE2 JAKMIP1 JAKMIP2 JAKMIP3 JAM3 JARID2 JAZF1 JCAD JDP2 JPH3 JUP KANK3 KAT6B KATNB1 KAZN KBTBD11 KCNA2 KCNA4 KCNAB1 KCNAB2 KCNC1 KCNC4 KCNF1 KCNH1 KCNH2 KCNIP3 KCNJ15 KCNJ6 KCNK10 KCNK15 KCNK18 KCNK5 KCNMA1 KCNMB2 KCNQ1 KCNQ2 KCNU1 KCTD1 KCTD2 KCTD7 KDM2B KDM6B KIAA0232 KIAA0319L KIAA0930 KIAA1549 KIF13A KIF18B KIF1A KIF1B KIF21A KIF25 KIF26A KIF26B KIF3B KIF5B KIF6 KIRREL3 KIT KLC4 KLF12 KLF13 KLF9 KLHDC4 KLHDC7B KLHL2 KLHL21 KLHL29 KLHL32 KLHL33 KMT2D KNDC1 KPNA1 KPRP KRABD3 KRT15 KRT20 KRT23 KRT37 KRT6C KRT7 KRT80 KRTAP5-5 KTN1 KYNU L3HYPDH LAG3 LAMA5 LARP4B LARP6 LARS2 LAYN LBX2 LCN6 LCN8 LDB3 LDLRAD3 LDLRAD4 LDLRAP1 LETM1 LFNG LGALS1 LGALS12 LGALS16 LGALS3BP LGI4 LGR5 LGR6 LHFPL3 LHFPL7 LHPP LIAT1 LIMA1 LIMCH1 LIMD1 LINGO1 LIPA LIPC LIPE LIPG LMAN2L LMF1 LMF2 LMNA LMO4 LMO7 LMOD1 LMTK1 LMTK2 LMX1B LOXL1 LOXL4 LPAR3 LPCAT1 LPIN1 LPO LPXN LRIG1 LRP1 LRP11 LRP8 LRPAP1 LRRC14 LRRC2 LRRC23 LRRC3B LRRC4B LRRC4C LRRC73 LRRC8C LSM14B LSM3 LSP1 LTBP1 LTBP2 LTBR LTF LUC7L LUZP1 LUZP2 LY6E LY6H LYPD2 LYSMD2 LYST LYZL1 LYZL2 LZTS2 MACF1 MACROD1 MACROH2A1 MAD1L1 MAF MAFA MAG MAGI1 MAGI2 MAGI3 MAML1 MAML3 MAN1C1 MAN2A1 MAN2A2 MAP1B MAP1LC3A MAP1S MAP2K7 MAP3K1 MAP3K13 MAP3K14 MAP3K5 MAP3K6 MAP4K4 MAP6D1 MAP7D1 MAPK13 MAPK8IP1 MAPK8IP3 MAPKAPK2 MAPKBP1 MARK2 MAS1L MAST3 MAT2B MATK MATN1 MATN3 MBNL2 MBP MC1R MCC MCF2L MCFD2 MCMDC2 MCPH1 MCTP2 MDGA1 ME3 MEAK7 MED24 MEDAG MEF2A MEF2D MEGF10 MEGF11 MEGF6 MEIS1 MELTF MET METRN METRNL METTL21C MFGE8 MFHAS1 MFSD12 MGAM2 MGAT3 MGAT4A MGAT5 MGMT MGRN1 MICAL3 MICALL2 MICB MIDEAS MIDN MIEF1 MINDY1 MINDY4 MINK1 MINPP1 MIOX MISP MKLN1 MKNK2 MLKL MLLT1 MMEL1 MMP11 MMP14 MMP20 MMRN2 MN1 MOB2 MOB3A MOG MORN1 MOV10L1 MPDZ MPP3 MPPED1 MPRIP MR1 MRAS MRC2 MRFAP1 MROH6 MRPL23 MRPL28 MRPL43 MRPS14 MRPS23 MRPS5 MRTFA MRTFB MRTO4 MSANTD3 MSC MSH5 MSI2 MSLN MSRB3 MST1R MSX2 MT2A MTA3 MTF1 MTHFD1L MTRFR MTRR MTSS2 MTURN MTUS2 MUC3A MUC4 MUC5AC MUC5B MUC6 MVB12B MVP MXI1 MXRA7 MYBBP1A MYBPHL MYC MYCN MYEOV MYH11 MYH15 MYL10 MYLK4 MYO18A MYO1B MYO1E MYO9A MYOM2 MYRF MYT1 MYT1L N4BP1 N4BP3 NACAD NAGLU NALCN NAP1L4 NAPA NAV1 NAV2 NBEA NCAM1 NCAM2 NCK2 NCOA5 NCOA6 NCOR2 NDEL1 NDRG1 NDRG2 NDRG4 NDST4 NDUFA10 NDUFA5 NDUFS4 NDUFS5 NDUFS7 NECAB1 NEDD1 NEDD9 NEK3 NEK9 NEU1 NEURL1B NF1 NFASC NFATC1 NFATC2 NFIA NFIC NFIX NFKBIA NGDN NGFR NGRN NHSL1 NIBAN1 NINJ1 NINJ2 NIPAL3 NIT2 NKAIN3 NKD2 NKX2-3 NKX2-8 NLK NLRC5 NMRAL1 NNMT NOC4L NOCT NOS1AP NOSTRIN NOTCH1 NOTUM NOXA1 NPAS2 NPDC1 NPIPB2 NPLOC4 NPR3 NPTN NR1D2 NR3C1 NR3C2 NR4A1 NRDE2 NRG1 NRG2 NRP1 NRROS NRXN2 NSMF NT5DC1 NTM NTMT1 NTN3 NTN4 NTPCR NTRK1 NTSR1 NTSR2 NUAK1 NUDT14 NUFIP1 NUMA1 NUP210 NUPR1 NWD1 OAZ1 OBSCN OBSL1 ODAD3 ODF1 OLFM1 OLIG2 OPCML OR4E2 OR4N4 OR5B17 OR6B2 OSBPL5 OTUD7A OTULIN OXLD1 OXSM OXT P2RY1 P4HA2 P4HB PACRG PACS2 PACSIN2 PAK2 PALS2 PANK1 PANX1 PAOX PAPLN PARN PARP10 PARP3 PARP6 PAX5 PAX8 PCBP4 PCDH9 PCGF5 PCID2 PCSK1 PCSK2 PCSK4 PCSK6 PCYT1A PDE10A PDE1C PDE4B PDE4DIP PDE7B PDE8A PDE8B PDE9A PDGFA PDGFB PDGFC PDGFD PDGFRB PDIA5 PDK2 PDLIM2 PDLIM7 PDP2 PDXDC1 PDZD2 PDZK1IP1 PDZRN3 PEAK1 PEAK3 PEBP1 PELI1 PEMT PER3 PERM1 PEX10 PEX11G PEX14 PEX26 PF4 PFDN5 PFKFB2 PFKFB3 PFKP PGAP3 PGAP4 PGBD5 PGGHG PGLYRP1 PGLYRP2 PGRMC2 PGS1 PHB1 PHF11 PHKG1 PHLDA3 PHLDB1 PHRF1 PHYHIP PHYKPL PI4KB PIEZO1 PIK3CD PIK3IP1 PIK3R1 PINK1 PIP4K2A PIP5K1C PIPOX PITHD1 PITPNM2 PITRM1 PKD1 PKD2L2 PKIA PKIB PKM PKMYT1 PLAAT4 PLAAT5 PLCD1 PLCE1 PLCG2 PLCH2 PLCXD2 PLEC PLEKHA1 PLEKHA2 PLEKHA5 PLEKHA6 PLEKHG4B PLEKHG5 PLEKHG7 PLEKHH1 PLIN3 PLK3 PLPP1 PLPP3 PLPPR3 PLXDC1 PLXNA1 PLXNB1 PMEL PMEPA1 PMF1-BGLAP PMP2 PMPCB PNKD POC5 POFUT2 POLR2F POMGNT1 POMT2 POPDC3 POU3F1 PPA2 PPARA PPARGC1A PPARGC1B PPFIBP2 PPM1B PPM1H PPP1CA PPP1R14C PPP1R16B PPP1R18 PPP1R3E PPP1R9A PPP2CB PPP2R1B PPP2R2A PPP2R2B PPP2R2D PPP3CA PPT2 PRDM10 PRDM11 PRDM15 PRDM16 PRDM2 PREP PREX1 PRICKLE2 PRIMA1 PRKAG2 PRKAR1B PRKCE PRKCH PRKCQ PRKCSH PRKCZ PRKG1 PRKN PRL PRNP PROC PROM2 PROX1 PRPH2 PRR16 PRR18 PRR5 PRR5L PRRC2A PRRT1 PRSS23 PRSS58 PRTFDC1 PRXL2A PSD2 PSD3 PSEN2 PSKH1 PSMB1 PSMD8 PSMG1 PSMG3 PSMG4 PTBP1 PTBP3 PTCD3 PTDSS1 PTDSS2 PTGDS PTGER4 PTGIS PTH1R PTH2R PTK2 PTK6 PTK7 PTMA PTOV1 PTP4A3 PTPN14 PTPRE PTPRF PTPRH PTPRN2 PTPRO PTPRR PUF60 PWWP3A PXDC1 PXDN PXK PXN PYCR1 QDPR QKI QPRT QSOX2 QTGAL RAB11FIP3 RAB17 RAB30 RAB3IP RAB40B RAB40C RAB8B RABGAP1L RAD21L1 RAD54B RAD54L2 RAI1 RALB RALGAPA2 RALGDS RAP1GAP RAP1GAP2 RAPGEF5 RARB RARG RASA3 RASAL2 RASD2 RASGEF1B RASGRP1 RASSF10 RASSF2 RB1 RBBP8NL RBM17 RBM38 RBP1 RBPMS RCAN1 RCAN2 RCAN3 RCC2 RCCD1 RCSD1 RDH12 RECQL5 RELT REPIN1 RER1 RERE RETREG1 RFC3 RFFL RFPL4B RFTN2 RFX4 RGMA RGS12 RGS17 RGS2 RGS3 RGS7 RHBDD2 RHBDF1 RHBG RHCG RHOT1 RHOU RIIAD1 RIMBP2 RIMS1 RIN1 RIN2 RIOK1 RIPK4 RMDN2 RNASE1 RND3 RNF123 RNF182 RNF215 RNF216 RNF217 RNF220 RNF32 RNH1 RNLS ROBO4 ROM1 ROR2 ROS1 RPL10L RPL18A RPL23 RPN1 RPP25L RPS24 RPS6KA1 RPS6KA2 RPS6KA4 RPS6KB2 RPS6KC1 RPTOR RRAGD RSAD2 RSPH14 RSPO1 RTL1 RTN4 RTN4R RTP5 RUFY4 RUNX1T1 RUNX3 RUSC2 RXRA RXRB RYBP S100A13 S100A16 S100A6 S100B SAAL1 SACK1F SAE1 SAFB2 SAG SALL3 SAMD11 SAMD4A SAMD4B SAP130 SASH1 SBF1 SBK1 SBNO2 SCAMP2 SCAMP4 SCAP SCARB1 SCARB2 SCD SCD5 SCGB2A1 SCLY SCN4B SCNN1B SCOC SCTR SCYL1 SDF4 SDHC SDK1 SDK2 SEC14L1 SEC14L4 SEC16A SEC22C SEC61A2 SEC61G SECTM1 SELENON SELENOW SEMA3A SEMA3B SEMA3G SEMA4B SEMA5A SEMA6B SENP7 SEPTIN4 SEPTIN5 SEPTIN7 SEPTIN8 SEPTIN9 SERINC2 SERP2 SERPINE2 SERTAD2 SETBP1 SETD1A SETD4 SETD7 SF1 SFMBT2 SFSWAP SFT2D2 SFXN3 SFXN4 SFXN5 SGCA SGCD SGCE SGCZ SGK1 SGK2 SGMS1 SGTA SH2D2A SH3BP4 SH3BP5 SH3D19 SH3PXD2A SH3TC2 SHB SHC1 SHC2 SHH SHISA3 SIK1 SIK3 SIL1 SIRT2 SIRT7 SKI SKIC2 SKOR1 SLAIN1 SLC10A6 SLC12A5 SLC12A7 SLC12A9 SLC16A3 SLC16A8 SLC17A7 SLC19A1 SLC20A2 SLC22A8 SLC23A3 SLC24A2 SLC24A3 SLC25A10 SLC25A13 SLC25A22 SLC25A52 SLC27A6 SLC2A8 SLC30A4 SLC31A2 SLC35C1 SLC35D4 SLC35F3 SLC35H1 SLC37A1 SLC39A11 SLC39A14 SLC40A1 SLC43A3 SLC44A1 SLC45A4 SLC47A1 SLC48A1 SLC6A1 SLC6A19 SLC6A2 SLC6A3 SLC6A6 SLC6A9 SLC7A1 SLC7A5 SLC7A7 SLC9A3 SLC9D1 SLCO3A1 SLCO4A1 SLIT3 SLITRK3 SLURP1 SLX4IP SLX9 SMAD3 SMAD6 SMAD7 SMAD9 SMARCD3 SMC6 SMIM2 SMIM20 SMOC1 SMOC2 SMURF1 SNAI2 SND1 SNIP1 SNRNP48 SNRPE SNTB2 SNU13 SNX29 SNX9 SOAT1 SOHLH1 SORBS1 SORBS2 SORBS3 SORCS1 SORCS2 SORL1 SORT1 SOWAHB SOX1 SOX11 SOX4 SOX6 SPAM1 SPART SPATA13 SPATA2 SPATA22 SPATC1 SPATS2 SPATS2L SPEG SPHKAP SPIDR SPINT2 SPMIP8 SPNS2 SPOCK1 SPOCK2 SPON2 SPP1 SPPL2B SPPL3 SPRING1 SPRY2 SPRY4 SPSB1 SPTB SPTBN1 SPTBN2 SPTLC2 SQSTM1 SRARP SREBF1 SRRM4 SSBP3 SSC4D SSH1 SSNA1 SSPN SSTR5 SSU72 SSUH2 ST18 ST3GAL1 ST7 ST8SIA5 STAP2 STARD13 STARD4 STAT3 STAT5A STAT6 STC1 STC2 STEAP3 STK32C STK36 STMN3 STON2 STOX2 STRBP STRN3 STT3B STUB1 STX2 STXBP5 STXBP6 SULT2B1 SUN1 SUPT3H SURF2 SUSD2 SV2B SWAP70 SYCN SYN3 SYNE2 SYNE3 SYNJ2 SYNM SYNPO SYT16 TACC3 TADA2B TADA3 TAF4 TAF8 TAFA1 TAFA5 TANGO6 TARBP1 TARBP2 TARS3 TATDN3 TBC1D16 TBC1D22A TBC1D24 TBC1D5 TBC1D9 TBCA TBCD TBK1 TBL1XR1 TBPL1 TBXAS1 TCEA2 TCERG1L TCF12 TCF20 TCF4 TCFL5 TCIRG1 TCP11L2 TDRD3 TEAD1 TECPR2 TECR TEDC1 TELO2 TENM3 TENM4 TERF2 TET3 TEX2 TEX26 TEX29 TEX44 TF TFAM TFB1M TFDP1 TFEB TGFB1I1 TGFBR2 TGIF1 TGM5 THADA THBS1 THBS2 THOP1 THRA THRB TIAM1 TIE1 TIMM44 TIMP2 TJP1 TJP2 TK1 TK2 TLCD3B TLCD4-RWDD3 TLE4 TLL2 TLN2 TM4SF5 TMC8 TMCC2 TMCC3 TMEM11 TMEM121 TMEM131 TMEM132B TMEM132C TMEM132D TMEM132E TMEM163 TMEM179 TMEM184A TMEM184B TMEM198 TMEM201 TMEM235 TMEM250 TMEM273 TMEM278 TMEM41A TMEM51 TMEM63A TMEM64 TMEM82 TMPO TMPRSS2 TMPRSS3 TMPRSS4 TMPRSS9 TMTC4 TMX1 TNF TNFAIP2 TNFRSF18 TNFRSF19 TNFRSF1A TNFRSF25 TNFRSF8 TNK2 TNNT3 TNRC6C TNS2 TNS3 TNXB TOB1 TOLLIP TOM1L2 TOMM40 TOX TP53BP2 TP73 TPCN2 TPD52L2 TPM4 TPPP TPPP3 TPRG1L TPST1 TPT1 TRA2A TRABD2B TRAF2 TRAF7 TRAK1 TRAK2 TRAPPC12 TRAPPC9 TRAT1 TREH TREX1 TRHR TRIB1 TRIM11 TRIM2 TRIM26 TRIM35 TRIM56 TRIM67 TRIM77 TRIM8 TRIM9 TRIO TRIP13 TRIQK TROAP TRPC4AP TRPC7 TRPM5 TRPS1 TRPV6 TRRAP TSC2 TSGA10 TSGA13 TSKU TSNARE1 TSPAN11 TSPAN4 TSPAN8 TSPEAR TSPO TSTD1 TTC19 TTC3 TTC32 TTC34 TTC7A TTLL10 TTLL8 TTYH3 TUBA4A TUBB4A TUBGCP2 TVP23A TVP23C-CDRT4 TXNRD2 TYRO3 U2AF2 UBA7 UBALD2 UBE2D2 UBE2E2 UBE2E3 UBE2I UBE4B UBQLN4 UBR4 UBTD1 UCKL1 UGCG UGGT2 UGT8 UNC13D UNC45A UNC5A UNC5B UNC5C UNC79 UNKL UPF1 URB1 URGCP-MRPS24 USB1 USP12 USP2 USP20 USP22 USP24 USP3 USP32 USP42 USP46 UTRN VAMP2 VARS1 VARS2 VAV1 VAV2 VAX2 VGLL4 VIM VPS11 VPS37B VPS52 VTCN1 VWA1 VWA5B1 VWA7 VWA8 WDFY2 WDFY3 WDR11 WDR18 WDR19 WDR20 WDR59 WDR90 WIPF1 WIPF2 WLS WNK2 WNT4 WNT5B WRN WSB2 WSCD2 WWC2 WWOX WWP2 XRCC3 XXYLT1 XYLT1 YEATS4 YOD1 YPEL2 YPEL3 YPEL5 YTHDF1 ZBED4 ZBTB16 ZBTB38 ZBTB4 ZBTB47 ZBTB49 ZBTB7A ZC3H12A ZC3H13 ZC3H18 ZC3H3 ZC3HAV1L ZCCHC14 ZCCHC24 ZEB2 ZFAND1 ZFHX3 ZFHX4 ZFP57 ZFP69 ZFP91 ZFPM1 ZFPM2 ZFR ZFYVE21 ZFYVE27 ZFYVE28 ZHX2 ZKSCAN1 ZMIZ1 ZMIZ2 ZMYM5 ZNF107 ZNF19 ZNF205 ZNF219 ZNF287 ZNF292 ZNF296 ZNF32 ZNF366 ZNF385A ZNF385D ZNF408 ZNF423 ZNF469 ZNF487 ZNF512B ZNF598 ZNF787 ZNFX1 ZNRF3 ZP2 ZRANB1 ZYG11B ZZEF1
Column: 13072_2018_191_MOESM14_ESM.xlsx-Number_of_tissues_genes_are_ide-Ensembl_gene_id
Caption: KCNQ1, FAM92B, PLEC, GSE1, BAIAP2, PRDM16 and ACTG1 found in 4 tissues (Additional file **14**)  Additional file 14: Table S6. Number of tissues a gene near loss-aDMPs was found

Paper: PMC5975493 (part 1 of 3)
